Paper: PMC7902932
Gene lists read by software from the paper's tables and supplementary files (Rummagene). Names were converted to human gene symbols, whatever the organism studied; row order is not kept.

Column: fphar-12-618773.nxml--Gene_symbol
Caption: showed the most significantly different co-expression between two groups (Seumois et al., 2016). In **Table 4**  List of 18 genes selected from preceding analyses for confirmation by qPCR. The first six genes were suggested by the WGCNA method with GO annotation (White GO module), while the remaining 12 genes were identified by DESeq2 in combination with either GSEA or CPDB pathway analysis. Five genes (CIB1, MMP2, TNFRSF12A, FGF16, FGFRL1) have been chosen by the WGCNA method only and not by DESeq2, indicating those genes from the most highly correlated module may still be important in angiogenesis pathways, despite not being significantly differentially expressedCIB1MMP2SERPINE1TNFRSF12AFGF16FGFRL1SPARCPDGFASMOC1GDF3TGFBR2PDGFRBCYR61ITGB1PDGFCSLIT3IL8(CXCL8)EDN1
Genes (17): CCN1, CIB1, EDN1, FGF16, FGFRL1, GDF3, ITGB1, MMP2, PDGFA, PDGFC, PDGFRB, SERPINE1, SLIT3, SMOC1, SPARC, TGFBR2, TNFRSF12A
